Paper: PMC7414119
Source: Rummagene, which extracts columns of genes from supplementary tables. Genes are given as human symbols even where the study used another organism, and not in the table's order.

Column: 41467_2020_17596_MOESM7_ESM.xlsx-differentially_secreted_protein-Gene_names
Caption: cell–ECM and cell–cell adhesion, angiogenesis and migration functional categories (Fig. 5a, Supplementary Data File **2**)  Supplementary Data file 2
Genes (694): A2M, AARS1, ABRACL, ACBD3, ACLY, ACP7, ACTN1, ACTN4, ACY1, ADAM10, ADAM15, ADAM8, ADAM9, ADAMTS1, ADAMTS15, ADH5, ADK, ADSL, AGRN, AGT, AHCY, AHNAK, AHSA1, AKR1A1, AKR1C3, AMIGO2, AMPD2, ANGPTL2, ANGPTL4, ANOS1, ANP32B, ANXA3, AP1B1, AP1M1, AP2A1, AP2A2, AP2B1, AP2M1, APEH, APLP2, APOB, APP, ARCN1, ARHGDIA, ARPC3, ARPC5, ATP6AP1, ATP6AP2, ATRN, ATXN10, AXL, B2M, B3GAT3, B3GNT2, B3GNT7, B4GALT1, B4GALT5, B4GAT1, BCAM, BID, BLMH, BMP1, BMP4, BPNT1, BTD, C1QBP, CA12, CAB39, CADM4, CALB2, CAND1, CANT1, CAPG, CAPN2, CAPNS1, CAPZA1, CAPZB, CARS1, CASP3, CAT, CCN2, CCT2, CCT3, CCT6A, CCT7, CCT8, CD276, CD44, CD58, CDH11, CDH4, CFH, CFL2, CHID1, CHORDC1, CHPF, CHST11, CHST14, CHST3, CKAP5, CKB, CLEC11A, CLIC4, CLSTN1, CLSTN3, CLTB, CLTC, CLU, CMBL, CNDP2, CNN3, CNTN1, COL13A1, COL18A1, COL1A1, COL4A1, COL4A2, COL5A1, COL6A1, COL6A2, COL6A3, COL7A1, COPB1, COPB2, COPE, COPS5, COPZ1, CPA4, CPD, CPPED1, CPQ, CPSF3, CRK, CRTAP, CRYZ, CSPG4, CST3, CSTB, CTSC, CTSD, CTSF, CTSZ, CUL4B, CUTA, CYCS, CYRIB, DBI, DCD, DCPS, DCTN2, DDAH1, DDB1, DDR1, DDX1, DDX6, DHX15, DKC1, DLD, DNAJB11, DNM2, DPP7, DPP9, DPYSL2, DSC2, DYNC1H1, DYNLRB1, ECE1, ECM1, EEF1D, EEF1G, EEF2, EFEMP1, EFHD2, EFNA5, EFTUD2, EHD1, EIF2B1, EIF2S1, EIF3A, EIF3B, EIF3E, EIF3L, EIF3M, EIF4A1, EIF4A2, EIF4G1, EIF6, ELAVL1, ELOB, ELOC, EML2, ENO1, ENO2, ENPP1, EPHA4, EPHB2, EPHB4, EPRS1, ERAP1, ERP44, ESAM, ETF1, EXT1, EXT2, EZR, FAH, FAM20B, FAM3C, FAP, FAT1, FAT4, FBN1, FDPS, FERMT2, FGFR1, FH, FKBP2, FLNA, FLNB, FLNC, FMOD, FN1, FRAS1, FREM2, FSTL1, FTH1, FTL, FUCA1, FUCA2, FUS, FUT8, G3BP1, GAA, GALNS, GALNT10, GALNT5, GALNT6, GAPDH, GART, GAS6, GBA1, GBE1, GDI1, GDI2, GLA, GLO1, GLOD4, GNAI2, GNE, GNPDA1, GOLM1, GOT1, GOT2, GPC1, GPI, GRPEL1, GSS, GSTO1, H4C1, HARS1, HDGF, HEXA, HEXB, HK1, HLA-A, HLA-B, HLA-C, HMGB3, HNRNPA2B1, HNRNPF, HNRNPK, HNRNPR, HNRNPU, HS3ST1, HSP90AA1, HSP90AB1, HSP90B1, HSPA13, HSPA4, HSPA5, HSPA8, HSPA9, HSPG2, HTRA1, HYI, IARS1, ICAM2, IDH1, IDS, IDUA, IFI30, IGF2R, IGFBP3, IGFBP4, IGFBP6, IGFBPL1, IL11, IL1RAP, ILF2, ILF3, IMPDH2, IPO11, IPO5, IPO7, IPO9, IQGAP1, ISG15, ITGA5, ITGA6, ITGAV, ITM2B, ITPA, KARS1, KPNA3, KPNA4, KPNB1, KRT18, KRT19, KRT7, KRT8, KTN1, L1CAM, LAMA4, LAMA5, LAMB1, LAMB2, LAMB3, LAMC1, LAMC2, LARS1, LASP1, LCP1, LDHA, LDHB, LDLR, LFNG, LGALS1, LGALS3, LGMN, LIPG, LIPH, LMAN1, LMNA, LMNB1, LOX, LOXL4, LRP1, LRP5, LRRC59, LTA4H, LTBP1, LTBP3, LTBP4, LYAR, LYZ, MACF1, MAGOHB, MAMDC2, MAN1A1, MAN2B1, MAN2B2, MANBA, MAPK1, MAPK14, MAPRE1, MARCKS, MARCKSL1, MAT2B, MBTPS1, MCAM, MDH1, MDH2, MEGF8, MET, METRNL, MFGE8, MGAT1, MGAT4B, MGAT5, MICA, MINPP1, MMP11, MOGS, MRC2, MSN, MTHFD1, MXRA8, MYDGF, MYH14, MYH9, MYOF, NAGK, NAGLU, NAMPT, NAP1L1, NAP1L4, NCAPG, NCBP1, NDST2, NECTIN2, NEO1, NIBAN2, NLGN1, NME1, NOG, NPEPPS, NPM1, NRP1, NRP2, NUCKS1, NUCLEOLIN, NUDC, NUDCD1, NUDT19, NUTF2, OAF, OGFR, OLA1, OLFML2A, P3H1, P4HB, PA2G4, PAFAH1B1, PAM, PARK7, PARP1, PCBD1, PCDH1, PCDH18, PCDHB11, PCDHB2, PCDHGB1, PCDHGC3, PCMT1, PCOLCE2, PCSK1N, PCSK9, PDCD6IP, PDGFC, PDGFD, PDGFRB, PDIA6, PDLIM5, PFAS, PFDN5, PFDN6, PFN1, PGD, PGK1, PGLS, PGM1, PGM2, PGP, PIN4, PKM, PLAU, PLBD2, PLEC, PLOD1, PLS3, PLTP, PLXDC2, PLXNB2, PNP, PODXL2, POFUT1, POFUT4, POMGNT1, PPA1, PPIA, PPM1F, PPME1, PPP2R1A, PPP5C, PPT1, PRCP, PRDX1, PRDX2, PRDX3, PRDX5, PRDX6, PRKCSH, PRKDC, PRMT1, PRNP, PROCR, PROS1, PRSS23, PSAP, PSMA4, PSMA6, PSMA7, PSMB1, PSMB2, PSMB5, PSMB6, PSMC2, PSMC3, PSMC5, PSMD11, PSMD12, PSMD13, PSMD5, PSMD8, PSME1, PSME3, PSPH, PTBP1, PTGR1, PTK7, PTPN11, PTPRF, PTPRG, PTPRJ, PTPRK, PTPRU, PURA, PVR, PXDN, PYGB, PYGL, QPCT, QSOX2, RAB14, RAB1B, RACK1, RAD23B, RAN, RARS1, RASA1, RBBP9, RECK, RGMB, RNH1, RNPEP, RO60, ROBO1, ROBO2, RPL10, RPL10A, RPL12, RPL13, RPL15, RPL18, RPL19, RPL27, RPL3, RPL4, RPL5, RPL7, RPL7A, RPL8, RPRD1B, RPS11, RPS12, RPS13, RPS18, RPS2, RPS24, RPS25, RPS3, RPS3A, RPS4X, RPS6, RPS8, RPS9, RTN4, RTN4RL2, S100A10, S100A11, S100A13, S100A6, S100A8, S100A9, SBDS, SCG2, SDC4, SDCBP, SEMA3A, SEMA3B, SEMA3C, SEMA4B, SEMA4C, SEMA6B, SEMA7A, SEPTIN7, SERBP1, SERPINB1, SERPINB6, SERPINB9, SERPINE1, SERPINH1, SEZ6L2, SGCE, SHMT2, SIL1, SLC16A3, SLC25A24, SLC7A5, SLIT2, SMPD1, SMYD5, SNRPA, SNRPD1, SNRPD2, SOD1, SORD, SPINT1, SPTAN1, SPTBN1, SRPX2, SRSF1, SRSF2, SSB, SSRP1, ST8SIA4, STC1, STIP1, SUB1, SUSD5, SYNCRIP, TARS1, TCN1, TCOF1, TCP1, TENM3, TF, TFPI, TGFB1, TGFBR3, TGOLN2, THBS1, THBS2, TIE1, TIMP1, TIMP3, TINAGL1, TKT, TLN1, TMEM132A, TNC, TNFRSF11B, TNPO1, TOR1B, TPD52L2, TPP1, TPT1, TRIM25, TSPAN14, TUBB4B, TWSG1, TXN, TXNDC12, TXNDC15, TXNL1, TXNRD1, UBE2I, UBE2K, UBQLN1, UBR4, UGP2, USP14, USP9X, VASN, VASP, VAT1, VBP1, VCL, VCP, VIM, VPS26A, VPS29, VPS35, VPS45, VTA1, VWA1, WARS1, WDR1, WDR77, XPNPEP1, XPO1, XPO5, XPO7, XPOT, XRCC6, XXYLT1, XYLT2, YBX1, YKT6, YWHAB, YWHAE, YWHAG, YWHAQ, YWHAZ
